Gene lists read by software from the paper's tables and supplementary files (Rummagene). Names were converted to human gene symbols, whatever the organism studied; row order is not kept.

Genes (10): AIF1 CD200 CD68 CX3CL1 HMGB1 IGF1 NOS2 PTPRC TLR2 TLR4
Column: v1.xml-Table_1-Unnamed_0

Paper: PMC3419360
